Source: Rummagene, which extracts columns of genes from supplementary tables. Genes are given as human symbols even where the study used another organism, and not in the table's order.

Genes (669): ABCA1, ABCB9, ABCF3, ABCG4, ABI3BP, ACHE, ACOT7, ACSBG1, ADAM23, ADAMTS1, ADAMTS9, ADARB1, ADM, AEBP1, AFF2, AGK, AGTR1, AHNAK2, AKR1B1, AKR1C3, ALDH1A1, ALDH1L1, ALDH7A1, ALPL, AMPH, ANGPT2, ANK1, ANKRD29, ANKRD34A, ANOS1, ANTXR1, ANXA1, ANXA6, AP3B2, APLNR, APOC1, APOL2, APOLD1, AQP1, AQP11, AQP4, ARHGDIG, ARHGEF6, ARK2C, ARRDC4, ASCC2, ASIC2, ASNS, ATCAY, ATF3, ATL1, ATP13A2, ATP1A1, ATP1A3, ATP1B1, ATP1B2, ATP2B2, ATP5F1B, ATP6V0B, ATP6V0D1, ATP6V1B2, ATXN7L3, B4GALNT1, BAG3, BASP1, BBOX1, BCL6, BEX1, BEX5, BHLHE40, BLZF1, BMP7, BSCL2, BSN, BTG1, BTG2, BTG3, C1orf216, C1orf54, C2CD4B, C6orf136, CA2, CACNA2D2, CACNB3, CACNG2, CACNG3, CADM1, CADPS, CADPS2, CALD1, CALM3, CALY, CAMK1G, CAMK2N2, CAMKV, CAP2, CAPN5, CAPRIN2, CAPS, CARMIL2, CBLN1, CBLN2, CBS, CCDC136, CCDC85A, CCL2, CCL20, CCL3, CCL4L1, CCL8, CCN1, CCNA1, CCNL1, CCZ1B, CD14, CD44, CD93, CD99, CDH5, CDH8, CDK14, CDK5, CDK5R2, CDKN1A, CDKN2D, CEBPB, CEBPD, CELF3, CEND1, CERS6, CH25H, CHD5, CHGA, CHRM5, CHSY1, CHSY3, CHURC1, CKMT1A, CKMT1B, CLEC2L, CLIC1, CLN5, CLPTM1L, CLSTN3, CLTB, CMAS, CNIH2, CNIH3, CNN3, CNST, CNTNAP1, COL4A1, COMTD1, CORO1A, CORO2A, CPLX1, CPXM2, CREG2, CRISPLD2, CRYGD, CSF2RA, CSRNP1, CSRNP3, CTIF, CTSH, CUX2, CXCL10, CXCL8, CXXC4, CYBRD1, CYP2S1, CYP4V2, DAPL1, DCAKD, DDC, DDIT4, DEPP1, DHDDS, DHRS3, DIPK1B, DIRAS1, DIRAS2, DLC1, DLK1, DMTN, DNAJB1, DNAJC12, DNAJC15, DNM1, DNM3, DOK6, DPYS, DRD2, DTNA, DTWD2, DUSP5, DYNC1I1, EBF3, ECRG4, EDN1, EFEMP1, EGR1, EHBP1, EHD4, ELAVL2, ELAVL4, EML3, EMP1, ENO2, ENTPD3, ENTPD4, ENTREP1, EPDR1, ERC2, ERF, ETNPPL, ETS1, EXOG, EXTL2, F3, FAM135B, FAM181A, FAM216A, FAM43B, FAM89A, FAXC, FBLN7, FBXL15, FBXL16, FBXL2, FDX2, FERMT2, FGF12, FGF2, FGF9, FIG4, FKBP14, FOS, FOSB, FOXA1, FOXA2, FOXQ1, FRMPD1, FTH1, FXR2, GABARAPL1, GABBR2, GABRG2, GAD2, GADD45B, GALNT15, GALNT9, GAP43, GARIN5A, GASK1B, GBE1, GBP2, GDPD5, GFPT2, GLRB, GLS, GNA12, GNG3, GOLIM4, GOT1, GPR162, GPR26, GPR4, GRAMD2B, GRIN1, GRM1, GSTM1, GSTM2, GSTM3, GSTO1, GSTT2, H2AC18, H2AC20, H3-3B, HAMP, HAPLN4, HARS1, HBG2, HCFC1R1, HERC5, HEY1, HILPDA, HIPK2, HK1, HLA-B, HLA-E, HMGN1, HOGA1, HOPX, HPRT1, HSDL2, HSPA12A, HSPA1A, HSPA1B, HSPA6, HSPB1, HSPD1, ICAM2, ID2, IER3, IER5, IFITM1, IFITM2, IFTAP, IGFBP4, IGFBP5, IGFBP7, IL17D, IL17RB, IL1B, IL4R, IL6, INA, INPP4B, INPP5J, IRF1, ISG20, ISM1, ITPRIP, JAM2, JPH4, JUN, JUNB, KCNB1, KCNE5, KCNJ6, KIAA0513, KIF21A, KIF3C, KIFAP3, KLC1, KLF6, KLHL13, KRT222, LDB2, LDLR, LGALS3BP, LGI2, LIN7B, LIX1, LRFN3, LRFN5, LRRC32, LRRC49, LRRN3, LY6H, MAOB, MAP1LC3A, MAP2K2, MAP2K4, MAP4K4, MAP7D2, MAPRE3, MARCHF3, MAST1, MCL1, MCUB, MDH1, MESP1, MGST1, MIDN, MKNK2, MLLT11, MOAP1, MRAP2, MSI2, MSN, MXD1, MYG1, MYO10, MYO5A, N4BP2, NAPB, NAV2, NCAN, NCDN, NDUFV1, NECAP1, NEFH, NEFL, NEFM, NELL2, NETO2, NFIB, NFIL3, NFKBIA, NFKBIZ, NINJ1, NIPSNAP1, NLRP8, NME1, NMNAT2, NOS3, NPM2, NPNT, NPTN, NRIP3, NSF, NSG1, NSG2, NTRK2, NTS, NTSR2, NUDT14, NUDT18, NXPH1, OCIAD2, OGDHL, OSBPL10, P4HA1, PACSIN1, PAK1, PAMR1, PAPPA, PARM1, PCDHB9, PCP4, PDE1A, PDK4, PDLIM3, PDXP, PDZD7, PEBP4, PELI1, PEX11B, PGAP4, PGM2L1, PIN1, PITPNC1, PITPNM1, PKIB, PLA1A, PLCD1, PLCXD3, PLD3, PLIN2, PLPPR4, PLSCR4, PNCK, PNMA3, PNMA6A, PNOC, PODXL2, POPDC3, PPM1E, PPP1R14C, PPP1R15A, PPP1R3C, PPP2R5B, PPTC7, PRKAR1B, PRPH, PRPS1, PRRT2, PRRT3, PTBP1, PTDSS1, PTGR2, PTGS2, PTPRN, PTPRN2, PTPRO, PVALB, RAB11FIP5, RAB15, RAB3C, RAB3IP, RAB6B, RAB9B, RALYL, RANBP3L, RAP1GAP, RAP1GAP2, RASD1, RASL10A, RAX2, RBFOX2, RBM14, RCAN2, RDH12, REEP1, RELL2, RERG, RET, RGS16, RGS4, RGS7BP, RHBDF1, RHOBTB3, RIDA, RIMKLA, RIMS3, RIPK2, RITA1, RNASE1, RNF141, ROBO2, RPL37, RPS26, RRAD, RSPO2, RTL9, RUNDC3A, RUSC1, S100A10, S100A16, S100A8, S100A9, SAP18, SAT1, SCAMP5, SCARA3, SCG2, SCN3B, SCO2, SDC1, SDS, SELE, SEPTIN3, SERF1B, SERGEF, SERPINA3, SERPINB1, SERPINE1, SERPINH1, SERTAD1, SEZ6L, SLC10A4, SLC12A5, SLC16A3, SLC16A9, SLC18A2, SLC1A1, SLC1A3, SLC25A22, SLC25A37, SLC25A4, SLC2A6, SLC32A1, SLC33A2, SLC35D3, SLC35F1, SLC39A8, SLC6A15, SLC6A3, SLC7A4, SLC8A2, SLC8B1, SLIT2, SLITRK3, SLITRK4, SMARCC1, SMOX, SNAP25, SNCB, SNCG, SNORC, SNPH, SNTB1, SOCS2, SOD2, SORBS1, SOX2, SOX9, SPARCL1, SPATC1L, SPINT2, SPON1, SPRY2, SRARP, SRGN, SRI, SRPX, SRRM4, STAT4, STMN2, STOM, STON1, STX11, STXBP1, SULT4A1, SUSD1, SV2A, SV2B, SVOP, SYN1, SYNGR1, SYNGR3, SYNPR, SYP, SYT1, SYT13, SYT17, SYT3, SYT4, SYTL4, TAF15, TAGLN3, TAP1, TBC1D19, TBC1D9, TCEA3, TFRC, TGFBR3, TGM2, TH, THBS1, THY1, TIMM10, TIMP1, TIPARP, TM4SF1, TMBIM4, TMEM130, TMEM25, TMEM35A, TMEM47, TMEM59L, TMX4, TNC, TNFRSF1A, TNFRSF6B, TNFSF14, TOX2, TP53I13, TRAPPC14, TRIB1, TRPV2, TUB, TUBB2A, TUBB3, TUBB6, TUSC2, UBASH3B, UBE2J1, UBE2O, UCHL1, UHMK1, UNC5A, UPF3A, UQCRB, USP49, USP5, VAMP2, VASN, VAT1, VCAM1, VDAC3, VIM, VSNL1, VSTM2L, WDR41, WLS, XKR4, YAP1, YBX3, YES1, YWHAH, ZFP36, ZFP36L1, ZNF219, ZNF385D, ZNF503, ZNF786
Column: Data_Sheet_1.CSV--Unnamed_0
Caption: were identified from the GSE54839 dataset, including 409 up-regulated genes and 315 down-regulated genes (**Supplementary Table 1**)  Differential expression analysis results of GSE54839  Click here for additional data file

Genes (236): ADAM23, ADAMTS1, ADAMTS9, ADARB1, AGTR1, AKR1B1, AKR1C3, ALDH1A1, ALDH7A1, ALPL, AMPH, ANK1, ANOS1, ANXA1, AQP1, AQP11, AQP4, ARHGEF6, ASNS, ATF3, ATP1A1, ATP1A3, ATP1B1, ATP1B2, ATP5F1B, ATP6V0B, ATP6V0D1, ATP6V1B2, BAG3, BBOX1, BCL6, BEX1, BMP7, BTG2, CA2, CACNA2D2, CACNB3, CACNG2, CACNG3, CALM3, CCL2, CCL20, CCL3, CCL4L1, CCL8, CCNA1, CD14, CD44, CDH5, CDK5, CDK5R2, CDKN1A, CEBPB, CEBPD, CHGA, CHSY1, CHSY3, CKMT1A, CKMT1B, CNIH2, CNIH3, COL4A1, CPLX1, CXCL10, CYP2S1, DDC, DDIT4, DHRS3, DLC1, DNAJB1, DNM1, DNM3, DOK6, DRD2, DTNA, EDN1, EGR1, EHD4, ENO2, ENTPD4, ETS1, F3, FGF12, FGF2, FGF9, FIG4, FOS, FOSB, FTH1, GABARAPL1, GAD2, GBP2, GFPT2, GLS, GNA12, GNG3, GOT1, GRIN1, GSTM1, GSTM2, GSTM3, H2AC20, HK1, HLA-B, HLA-E, HMGN1, HPRT1, HSPA12A, HSPA1A, HSPA1B, HSPA6, HSPB1, HSPD1, IFITM1, IFITM2, IGFBP4, IGFBP5, IGFBP7, IL1B, IL4R, IL6, INPP4B, IRF1, ISG20, JUN, JUNB, KIF3C, KIFAP3, KLF6, LDLR, LGI2, LIN7B, MAOB, MAP1LC3A, MAP2K2, MAP2K4, MAP4K4, MCL1, MDH1, MOAP1, MSN, MXD1, MYO10, NAPB, NCAN, NDUFV1, NEFL, NEFM, NETO2, NFKBIA, NME1, NOS3, NSF, NTRK2, NTS, NTSR2, P4HA1, PACSIN1, PAK1, PAPPA, PLA1A, PLCD1, PLD3, PPP2R5B, PRRT2, PTBP1, PTDSS1, PTGS2, PTPRN, RAB9B, RDH12, RET, RGS16, RGS4, RHOBTB3, RIPK2, ROBO2, RPL37, RPS26, RRAD, S100A10, S100A8, S100A9, SAP18, SAT1, SDC1, SELE, SERPINE1, SLC12A5, SLC18A2, SLC25A4, SLC32A1, SLC6A3, SLIT2, SMARCC1, SMOX, SNAP25, SNTB1, SOD2, SOX2, SOX9, SPON1, SRGN, STAT4, STXBP1, SV2A, SYN1, SYNGR1, SYNGR3, SYNPR, SYP, SYT1, SYTL4, TAF15, TFRC, TGM2, TH, THBS1, TIMP1, TNC, TNFRSF1A, TNFRSF6B, TNFSF14, TRIB1, TUB, UBE2J1, UBE2O, UQCRB, VAMP2, VCAM1, VDAC3, VIM, YAP1, YES1, YWHAH, ZNF219
Column: Data_Sheet_2.csv--gene
Caption: addiction related PPI network were calculated separately using seven different centrality algorithms (Figure 3A, **Supplementary Table 2**)  Scores of seven centrality algorithms  Click here for additional data file

Genes (10): CCL2, CEBPB, EGR1, FGF2, FOS, IL1B, IL6, JUN, JUNB, MAP2K2
Column: fnins-17-1201897.pdf-7-Closeness

Genes (10): ASNS, CEBPB, EGR1, FGF2, GOT1, IL6, JUN, MAP2K2, VAMP2, YWHAH
Column: fnins-17-1201897.pdf-7-Betweenness

Genes (10): BAG3, CEBPB, EGR1, FGF2, IFITM2, IL6, JUN, MAP2K2, VAMP2, YWHAH
Column: fnins-17-1201897.pdf-7-Stress

Genes (10): DDIT4, EDN1, GOT1, IL6, JUN, MAP2K2, PAK1, TH, VAMP2, YWHAH
Column: fnins-17-1201897.pdf-7-Gene

Paper: PMC10352680
